Paper: PMC6384245
Gene lists read by software from the paper's tables and supplementary files (Rummagene). Names were converted to human gene symbols, whatever the organism studied; row order is not kept.

Column: Table_2.xlsx-Supp_Table_2-ENSEMBL
Caption: (Supplemental Table 1). The most significant cluster (cluster 2) contained 290 transcripts (Figure 1, **Supplemental Table 2**)  List of the 290 genes used for C1 vs. C2 clusterization  Click here for additional data file
Genes (243): ABCA6, ABCA9, ABLIM1, AGPAT2, AHDC1, ANTXR2, AP2A1, APBB2, ARF5, ARHGAP44, ARL6IP6, ARMH1, ASB6, ASPSCR1, AURKAIP1, AVEN, BCL7A, BMP2K, BORCS6, BRD1, BRPF3, C1orf122, CALU, CAMKK2, CARD19, CCDC124, CCDC167, CCDC85B, CD22, CDK5RAP3, CEP70, CHMP5, CHST11, CHST2, CIMAP1B, CLEC2B, CMTM3, COMTD1, COPE, COX5A, COX5B, CPSF4, CRACR2B, CREB3L2, CRIP1, CRIP3, CRY1, CSNK1G2, CTC1, CTSD, CYP2U1, DAPK3, DCAF4, DDHD2, DNAAF2, DNM2, DOHH, DPYSL2, E4F1, ECI1, EGLN2, ERF, FAM174A, FASN, FBXL14, FBXO46, FBXW11, FCRL2, FKBP5, GAB1, GALNT2, GLCCI1, GMDS, GMIP, GNG2, GOLM2, GOLPH3, GPN3, GPX1, GRN, GSTP1, HGS, HOMER2, HYCC1, IFT172, IFT88, IGSF3, IRF2BPL, JOSD2, KHDRBS2, LDOC1, LETM1, LMAN2, LOC124906010, LPL, LRCH1, LRCH4, LSM1, LTK, MAN2A1, MAP1S, MAP7D1, MAPK13, MAST2, ME2, MED22, METAP1D, MID1IP1, MIIP, MMP14, MORC3, MPC1, MPG, MPHOSPH8, MRPL10, MRPL15, MRPL57, MSI2, MTCH2, MTO1, MVD, MXD4, NACC1, NDUFAB1, NOC4L, NPLOC4, NSD3, NUDCD3, NUDT3, ORAI2, OSBPL5, P2RX1, PABIR1, PAIP2, PARD6A, PAXX, PBX3, PBXIP1, PCBP1, PDCL, PEBP1, PGP, PHEX, PHTF1, PI4K2B, PLPP5, PNMA2, POP7, PPP1R8, PRMT6, PRRC1, PYHIN1, RABAC1, RABGAP1L, RAD17, RANBP10, RASSF3, RAVER1, RBM42, RBPMS, REV3L, RFX1, RHBDD1, RIMKLB, RNF13, RNF130, ROGDI, ROR1, RPL30, RTN4, SBNO2, SEC24A, SEC24D, SEMA4D, SEMA4F, SERPINF2, SETD4, SF3B4, SFT2D1, SIDT1, SLAMF1, SLC23A1, SLC25A1, SLC2A6, SLC2A8, SMIM15, SNAP47, SNX18, SOWAHD, SPAG1, SPPL2A, SRF, ST3GAL1, ST6GALNAC4, STT3B, STX11, SURF4, TBC1D2B, TBL3, TCAF1, TCF7, TGFBR3, TIMM29, TLE1, TLK1, TLR7, TMEM11, TMEM115, TMUB1, TNFRSF10D, TNK1, TRPV2, TSPO, TTL, TULP4, TWSG1, UBE2E3, UBE2J2, USP28, USP3, VAMP5, VPS37A, VPS51, VSIG10, WDR24, WDR59, YIF1A, YPEL1, YWHAQ, ZAP70, ZBTB2, ZBTB34, ZC3H3, ZDHHC12, ZFAND3, ZNF236, ZNF282, ZNF408, ZNF428, ZNF525, ZNF579, ZNF787, ZNRD2
